Source: Rummagene, which extracts columns of genes from supplementary tables. Genes are given as human symbols even where the study used another organism, and not in the table's order.

Genes (13): RPS15 RPS16 RPS17 RPS18 RPS19 RPS20 RPS21 RPS23 RPS24 RPS25 RPS26 RPS27 RPS28
Column: molecules-27-05325.nxml--NO_1
Caption: the Laboratory Center of Pharmacy (North Sichuan Medical College). Sample information is shown in **Table 1**  Sample information of 28 batches of LReRS15S16S17S18S19S20S21S22S23S24S25S26S27S28

Paper: PMC9414267
